Paper: PMC10336013
Source: Rummagene, which extracts columns of genes from supplementary tables. Genes are given as human symbols even where the study used another organism, and not in the table's order.

Column: 41467_2023_39775_MOESM9_ESM.xlsx-Fig_S4f-Unnamed_2
Genes (582): MTHFD2 PHLDA1 PNO1 SERP1 DNAJB9 DCP1A EIF2S2 S100A10 SEC11A SPCS1 IP6K2 FADS2 PMM1 ATP2A2 MAFF SLC35D1 SEC61A1 KIF13B AK4 EPS8L2 ACACA EIF1 ERN1 TNFAIP3 SDF2L1 HSPA9 TNFAIP2 PREB TRAF1 PDIA5 GOT1 CCL2 NIBAN1 B4GALT1 ELOVL6 WRAP73 RRP9 SOCS1 LIF GEM ZBTB17 SCD STAT5A DCTN1 MYC TRIP10 BTG2 INHBA NFYB CDK5R1 XPOT PDE4B CNOT4 POP4 ALDOA KLF4 NFKB2 OSGIN1 CCNG1 KIF5B BIRC3 CHAC1 QDPR SLC7A5 CCND2 EXOSC2 VEGFA APAF1 XBP1 CTSD BTG1 HRAS SDC4 TNFRSF9 ERO1A IRF1 CKS1B ADA ACTR2 MCM2 TGIF1 EI24 RAP2B MTHFD2L EIF4A1 CYB5B DNTTIP2 UPP1 FOSB PSMC4 INSIG1 JUNB HK2 GEMIN4 CD81 MXD4 NAMPT IFNGR2 FOSL1 RIGI KRT17 NINJ1 CYFIP2 LDHA UNG CALR PTPRE RB1 IRAK1 VLDLR TRIAP1 NFKB1 PMEPA1 SPHK1 GOSR2 ATP6V1D CDH13 DCP2 TUBA4A ATF6 TGFB1 ETF1 PPP1R15A CDKN1A CDKN2A ADD3 TNFAIP8 FGF13 PDK1 RACK1 EGR2 PNRC1 SRPRB SLC37A4 TNNI1 LITAF RAD9A ZBTB10 EIF4EBP1 GM2A RPS12 IER3 UFM1 PTPN14 YRDC STOM RETSAT NUFIP1 NFAT5 EIF2S1 REL PLK2 ME1 ANKRA2 SLA PGK1 TCN2 CSRNP2 SERPINE1 PLK3 GADD45B GLS2 JUN HBEGF ELP1 DHCR7 CD44 BHLHE40 SMAD3 BCL6 PHLDA3 FKBP14 PITPNC1 DNAJB4 SLC19A2 EFNA1 NOP56 PCNA GCH1 CTH POLR3G F2R TNIP1 PDLIM5 F3 DDIT4 PSAT1 SGK1 TUBG1 PSMD14 MLLT11 MAP2K3 HMBS BCAT1 AK1 VAMP8 FUT4 CEBPD HDAC3 RPS27L DDX10 USO1 TANK YWHAZ SLC1A4 SC5D HSP90B1 ACKR3 NHERF1 GGA2 TSC22D1 EXOSC1 TM7SF3 FOSL2 SESN1 PSMB5 IDI1 HINT1 RIPK2 HEXIM1 KLF6 HES1 RCAN1 PRMT2 TUBB2A RALGDS SDC1 LSM4 SHMT2 HSPA4 BUB1 GADD45A FKBP2 DDB2 PSMC2 KHSRP CXCL3 CLCF1 COPS5 CCNF SNN WIPI1 ALDH18A1 SYTL2 EXOSC9 SEC31A EIF4A2 SERPINH1 PPIA TPD52L1 NUPR1 SLC16A6 PFKL CEBPA AURKA RXRA EGR1 FAM162A PERP SRPRA ICAM1 DUSP4 JAG2 FDXR STC1 EXOSC10 S100A4 DEF6 RRM2 CEBPB STC2 DHCR24 PLAUR GLA MKNK2 SPCS3 ATP6V0D1 PLOD2 CDKN2B CNOT2 IFIT1 MTREX PSMD13 CEBPG TM7SF2 BIRC2 NR4A2 CXCL2 NDRG1 NFYC PSMA4 DCXR IRS2 TPI1 BAG3 INHBB STIP1 DKC1 DGKA STARD4 IER2 TM4SF1 HMGCR CGRRF1 SHC1 CYP51A1 IFIH1 GLRX TRIB3 TRAF4 SPSB1 FUCA1 RNF19B XPC FUS CCNK ZMAT3 SLC7A11 RPN1 PSMG1 ZNF365 CCND1 EXOC2 NOL8 ITGB4 CXCL1 SERPINB8 PHGDH UBE2D3 IL18 ABAT PSMC6 PROCR CTSF EEF2 EGR3 RHOB BAK1 BCL3 PLXNB2 PPA1 TAP1 GAPDH PDAP1 NFKBIE PPM1D NOLC1 EEF1E1 ARFGAP1 GSK3B DDX39A PIK3R3 FOS GMPS TES NHP2 HSPA4L RPA1 PANX1 SOCS3 HSPD1 SLC30A5 YKT6 ZC3H12A ID2 RCHY1 ABCC5 PTX3 KLF9 LDLR NOP14 TCEA1 GBE1 GTF2H1 RRAD SSR1 LDHB RHBDF2 EIF4E ACTR3 CCNL1 ATF4 MARCKS PAIP1 SOD2 IMMT BMP2 DDIT3 PSME3 TMEM97 SQSTM1 PNP TRIB1 TGFA TP53 CCND3 IGFBP5 TPRKB CNOT6 EPHA2 RPS14 EIF4G1 ISCU CFLAR EXOSC4 PRDX1 CCT6A DENND5A SDAD1 IDH1 PLAU MCL1 LTA4H PIDD1 NHLH2 MXD1 POLH SP1 WFS1 TAX1BP3 PITPNB RDH11 CDKN2AIP SLC2A3 GFPT2 ATP5MC1 TNC EIF2AK3 RIT1 ADIPOR2 PFKFB3 RPL36 PER1 CD9 JAG1 HYOU1 CXCR4 PTGS2 LSM1 TIPARP TOMM40 VWA5A YIF1A RAD51C ENO1 BTG3 PLK1 EIF4A3 SRD5A1 SLC1A5 NPM1 ARPC5L PDGFA PLPP3 ACSL3 RPL18 PSMA3 TSPYL2 DNAJC3 P4HA1 MDM2 SLC6A6 CTSC TNIP2 BANF1 HMGCS1 ZBTB16 TBK1 HSPE1 TXNRD1 NFE2L2 KDELR3 EXOSC5 M6PR FBXW7 DUSP5 PDIA6 HSPA5 CANX DHFR IMP3 BLCAP GPI CORO1A EGLN3 PSPH SKAP2 NFIL3 NMT1 ACLY PHLDA2 GCLC UCHL5 APP BAX ZFP36 KLF10 IER5 RELB F2RL1 G0S2 CSF1 FOXO3 EPHX1 ABCA1 G6PD MAP3K8 SLC3A2 MAPKAPK3 CCP110 LGMN NUP205 EHD1 SAT1 RAB1A SORD CACYBP HERPUD1 BAIAP2 TXNIP TATDN2 NR4A1 SLC2A1 IL6ST KDM6B ZFP36L1 POM121 SERTAD3 ACVR1B ABHD4 CCN1 EBP IFIT2 NFKBIB PSMD12 GSR TOB1 PARN COQ8A CD82 STEAP3 EDEM1 SQLE TFRC NABP1 CDC25A PRKAB1 WWP1 RGS16 ATP2B1 IFRD1 EDC4 NUDT15 TRAFD1 ASNS B4GALT5 NR4A3 RAB40C CXXC1 ERCC5 MCM4 HMOX1 FADS1 ELOVL5 RRP8 ETS2 DRAM1 RELA HPRT1 CD83 NFKBIA SKIC3 ATF3 FAS AEN FJX1 TNFSF9 NOTCH1 PGM1 SLC2A6 NFYA DUSP1
